Paper: PMC8461962
Gene lists read by software from the paper's tables and supplementary files (Rummagene). Names were converted to human gene symbols, whatever the organism studied; row order is not kept.

Column: 12915_2021_Article_1149.nxml--Antibody
Caption: Following culture testicular organoids were fixed in 4% paraformaldehyde (HistoLab, 02**1**)  List of antibodiesACTA2AMHARCD31COL IVCYP17A1DDX4FNPOU5F1SOX9StAR17-HSDβ3DAZLCASP3
Genes (11): SOX9 DDX4 AMH PECAM1 CYP17A1 ACTA2 FN1 CASP3 DAZL AR POU5F1
